Paper: PMC8051067
Gene lists read by software from the paper's tables and supplementary files (Rummagene). Names were converted to human gene symbols, whatever the organism studied; row order is not kept.

Column: 12967_2021_Article_2821.nxml--mRNA
Caption: determined the differential expression of SVATs in peripheral blood lymphocytes of children with autism [**1**]  GEP of SVAT-lncRNAs and SVAT-mRNAs in autism exosomesSymbolSLC18A2SYT15STX8SYT9SV2CSYPSTX16SYNGR3SYT1STXBP5SNAP25
Genes (11): SYT9 STX8 SV2C SYT1 STX16 SNAP25 SYP STXBP5 SLC18A2 SYNGR3 SYT15

Column: 12967_2021_2821_MOESM1_ESM.docx-0-Gene_symbol
Caption: real-time PCR (the primer sequences used in quantitative PCR are listed in Additional file **1**)  Additional file 1: Table S1. Primers used for qRT-PCR
Genes (6): STX8 SYT15 SLC18A2 SYT9 SYP SV2C
